Paper: PMC5995871
Source: Rummagene, which extracts columns of genes from supplementary tables. Genes are given as human symbols even where the study used another organism, and not in the table's order.

Column: 41598_2018_Article_27184.nxml--Primer
Caption: gene expression evaluated by comparative CT method (2−∆∆CT). Primer sequences are listed in Table **1**  Primer sequencesIL-6TGF-βSNAILMMP9TWISTN-CadherinE-CadherinSTAT3GAPDH
Genes (6): GAPDH, IL6, MMP9, SNAI1, STAT3, TWIST1
